Paper: PMC11983957
Source: Rummagene, which extracts columns of genes from supplementary tables. Genes are given as human symbols even where the study used another organism, and not in the table's order.

Column: 12864_2025_Article_11553.nxml-Table_2-Gene
Genes (12): IFI27, IFI44, IFI44L, IFIT2, IFIT3, ISG15, MX1, MX2, OAS1, OAS2, OASL, RSAD2
